Paper: PMC6635409 (part 1 of 2)
Source: Rummagene, which extracts columns of genes from supplementary tables. Genes are given as human symbols even where the study used another organism, and not in the table's order.

Column: 41467_2019_10920_MOESM7_ESM.xlsx-DirectCaMPNet_meta-z-Unnamed_1; 41467_2019_10920_MOESM7_ESM.xlsx-BRCA-Unnamed_1; 41467_2019_10920_MOESM7_ESM.xlsx-BLCA-Unnamed_1; 41467_2019_10920_MOESM7_ESM.xlsx-CHOL-Unnamed_1; 41467_2019_10920_MOESM7_ESM.xlsx-COAD-Unnamed_1; and 11 more
Caption: the average agglomeration method with correlations as the distance metric (Supplementary Data 3 and **4**)  Supplementary Data 4
Genes (930): DSC2, FZD7, DDR1, FLT1, MICB, TNFRSF17, PTPRM, STIM1, RNF43, KCNJ4, CHRNA9, OCLN, GJA4, STX4, SLC9A1, CD200R1, KIR2DL1, ITGA6, TRPM7, GP1BB, IL12RB1, OR5A1, OR1L4, STING1, PCDHB10, ATP11C, LDLR, OR14I1, ADGRB2, LNPEP, TACR2, IFITM2, SLC22A6, SLC22A8, ITGAE, SSTR4, VAMP2, SGCZ, PTPRA, GPR37L1, SYT11, CXADR, AGTRAP, ICAM5, UNC5A, M6PR, ITPR3, COL17A1, CDH15, NOTCH2, LGR4, KCNJ18, GRID2, TRPC7, OR6T1, MRGPRX2, TMPRSS11A, SCN8A, CCR8, ATP7A, SLC2A6, NLGN2, MPZL2, FGFR3, TNFSF13B, OR8U1, SLC34A1, CLCN3, DAG1, CD226, PTPRC, ADRB2, SCNN1D, PCDHB4, SLC22A2, HLA-DMA, CDH10, CLN3, KCNF1, ENG, ATP7B, DSG3, EPHA10, SLC22A11, KCNA4, AQP5, LRP4, ITGA7, CLDN19, LRP1, TNFSF10, APLP2, AGTR1, CD99, RABAC1, LPAR2, FLT3, TENM1, TNFRSF14, PCDHAC2, ADGRL3, GRID1, GRIA3, ADRA1B, SORL1, SLC26A6, SYT2, ITGA10, GRIK2, KCNH8, TAP2, CSPG4, IL1RAPL1, CLCNKA, ADORA1, KCNJ15, SCN1B, CXCR4, DRD1, CRB2, HLA-F, GPM6A, NTRK2, ERBB2, F3, LHCGR, KIT, OR8J3, KCNS3, OR10K1, NOTCH1, OR5AS1, GRIK5, S1PR5, CLCNKB, DRD4, PTPRN, CACNA1F, GJA9, TLR7, CD180, CRB1, EFNB1, LTB4R, KLRK1, GHRHR, GABRA3, CDH11, THBD, ADAM9, GLP2R, ABCG2, OR8U9, STEAP3, F2RL1, TSPAN31, KISS1R, ITGA5, PLSCR4, EFNB2, IL36R, HTR6, KIR2DS3, AQP4, SLC6A2, GYPC, CX3CR1, RET, ROBO1, MET, TNFSF18, TNFRSF8, SSTR3, PTPRS, PTGER2, GRIN2B, CDH9, CSF2RA, SLC9A4, SEMA6A, BFAR, PTAFR, HTR2C, SERINC1, ORAI1, TGFBR2, TRPC5, HPN, SLC9A2, ROR2, GNRHR, RYR2, GPR52, PTGIR, HLA-E, TNFRSF1A, PLSCR3, TAP1, ITGA1, NLGN1, ICAM2, KCNC1, ADAM12, SLC2A8, CLEC10A, CDH23, ITPR2, HTR2A, KCNJ5, SCN7A, CEACAM1, EPHA2, BTC, ADGRL1, PTPRN2, KTN1, KCNA3, TNFRSF1B, APLP1, ITGB4, SIGLEC7, SSTR5, PCDHB5, CD1A, TNFRSF10B, STX3, KIR2DL3, PSEN1, GRIN1, CD44, GCGR, GLRB, LRRC4B, SDC2, SDC1, CD93, PLXND1, NTSR1, CDH3, PVR, IL1R1, CNST, BCAP31, GHR, KCNA2, CCR7, IL10RB, CCKAR, APH1A, GABRA5, GRM3, TNFRSF9, PKD2L1, CD46, ATP6V0A1, CNTNAP2, KCNG2, CD81, TLR9, TFRC, P2RX5, DSC3, ADGRG5, HLA-A, PTPRJ, CTLA4, SEMA4A, KLB, CDH22, FAT3, TIGIT, TNFRSF11A, DSG1, SLAMF1, GIPR, TLR6, GRIN2D, HLA-DQA1, SELP, CD1D, HRH3, PLXDC1, CDH18, JAM2, CNNM2, PTPRH, AMIGO2, FCGR3A, KCNH2, SLC2A1, TSPAN13, F2R, KIR2DS5, IL13RA1, GRIA2, IFITM1, EGFR, ATP1B1, CD4, MTDH, CCKBR, ABCC3, LGR6, ATP8A1, EPHA5, NTRK1, JAG1, TNFRSF25, KCNJ14, CADM2, SCN4A, NECTIN1, TLR10, BACE1, KCNJ10, ATP8B2, NRP1, EPHB1, CAV3, ADCY3, IGF1R, TRPM4, MUC1, ATP2B1, ERBB3, EPHA7, CXCR3, KCNMA1, ADCY5, PKD2, KCNH3, KCNK1, OR6A2, CLSTN1, PRLR, SERINC3, FZD4, TRPC3, FRAS1, TIE1, CCR3, FZD1, CLMP, GJB6, SGCD, JAM3, ACVR1C, PTPRD, TBXA2R, CD58, PODXL, SDC3, IL2RG, ITGB7, SLC2A12, LILRB2, S1PR1, FAP, TRPC4, PLXNA2, KCNB2, PLXNB2, MR1, MTNR1A, ACVR2A, GRM2, RYR1, ITGA2B, SLC4A10, SLC4A4, LRRC4, MICA, TENM2, GABRG2, LILRB1, HLA-DRB5, LRP6, FGFR2, TNFSF11, GJA3, CLDN17, CACNA1E, MAL, GJD3, TNFRSF12A, SLC2A2, JAML, OR2W1, ATP10D, CDHR2, SSTR1, HLA-B, VAMP7, GPR19, CDH6, SLC26A5, ABCA4, ADCY6, ANTXR1, IL4R, MERTK, OR2AG1, HLA-DRA, MMP14, KCNQ2, ATP2B3, ITGAD, CHRM2, EPHA8, MEP1A, TACR1, TEK, CAV2, ADCYAP1R1, RAMP1, AQP1, ADGRL2, HLA-DQB1, IL6ST, IL12RB2, PCDHB11, LAT, IL33R, SCNN1B, CSF1, CD5, PTPRF, CDH12, CFTR, IL2RB, ERBB4, CD1B, CNNM4, FCRL5, KCNC3, KCNA5, EPHB3, IL9R, CNTNAP3, FGFR1, CACNA1A, PANX1, GPR50, ATP2B4, KIR2DS4, KCNJ1, BMPR1B, OR6X1, GABRG3, CD80, LRP12, CD33, TAAR8, CDON, SELPLG, TAAR6, FZD2, PNPLA2, SLC26A8, ADRA1A, ICAM1, ANTXR2, PLXNA1, IL7R, ADRA2A, CD40LG, CACNA1C, NLGN3, CD209, KCNG4, GRIN2A, ATP11A, NETO1, FZD8, EFNB3, KCNA6, INSR, NECTIN3, SORT1, GRM7, SYT13, FASLG, GJB3, CD247, PCDHB2, TLR5, ITGB5, CRTAM, HLA-DRB4, CXCR2, CLDN7, TLR1, ASIC2, ROM1, PCDHB13, FZD6, EPHA3, OR2AG2, NEO1, HLA-DMB, MPL, GABBR2, GPR21, HCN3, KCNH7, KIR2DL4, DSG4, LTK, CDH7, PTPRT, TSHR, PTPRK, TRPV4, PCDHB14, NCAM1, ADGRG1, TNFSF4, HLA-DRB3, CD200, GJA8, CSF2RB, CD47, VLDLR, STX1B, ITGAX, PAM, P2RX6, CD7, OR6Q1, SLC4A1, PROKR2, CHRM1, ITGA9, EPHA1, CD274, PTPRO, ACVR1B, SLC6A17, AMHR2, GP6, TGFBR3, LCT, SLC22A4, MCHR1, GJB2, CD27, MTNR1B, IFNAR2, KCNJ9, LPAR6, CACNA1S, GRM5, LIFR, FCRL4, SEMA4C, KCNK3, HCRTR1, TNFRSF13B, DSC1, FSHR, SLC22A1, CDH20, HLA-DQB2, SLC4A3, CDH2, TLR2, CD40, SCNN1G, BMPR2, KCNV2, RTN4, EPHB2, PDGFRA, INSRR, IGF2R, HTR2B, ASIC3, MARVELD2, VAMP3, KDR, OPRK1, NECTIN4, EPOR, VAMP1, TRPV2, ADORA2B, KCNH5, OPRM1, ATP10A, MMP16, TRPV6, NLGN4X, PLXNB1, KCND1, AVPR2, VIPR2, ADGRB3, ADRA2B, ITGA4, OPRD1, OR2T35, STBD1, CD86, NOTCH4, ACSL1, SCN1A, CLDN16, SLC2A3, LGR5, TMPRSS11D, BTN3A3, ACKR3, TNFRSF21, MMP15, BTN2A1, ADCY4, FAS, OR1M1, ITGAV, KCNJ3, LAIR1, HFE, ATP6AP2, PTH2R, EDNRA, NGFR, SIRPA, KCNJ2, ROS1, KCNK9, NTRK3, BSND, CCR5, SLC6A4, PTPRG, MARCO, SLC3A2, CXCR1, STIM2, GRIN2C, KIR2DL2, APP, GRIN3B, STX2, CDH8, TMBIM6, SLC22A5, ADORA2A, GPR37, ABCC1, KCNJ12, TNF, PTGER4, GJC1, MUSK, EPHA4, PTPRE, LPAR3, KCNE1, PECAM1, P2RY1, ATP6V0A4, NCAM2, AQP2, ROR1, VIPR1, OR7A5, TRDN, PCDH15, PAG1, ICAM3, NOTCH3, DCC, ACVR2B, HCN4, ITGB1, DRD3, CLCN5, PCDHB9, PTGER1, FZD5, FLT4, TRHR, NLGN4Y, ITGAL, CAV1, PTGDR, ADGRA2, ITGB3, PCDHB3, HCN1, GRIA4, KIR3DL2, ADRB1, GJA5, GPR61, SCN3A, ATP1B2, OR6Y1, FCER1G, CD28, LEPR, TACR3, CSF3R, VAPA, OR7G3, TAAR2, S1PR3, KCNH6, PTPRZ1, BTN1A1, ADIPOR1, FAT1, VAMP8, ST14, ENPP1, BTN3A1, CRHR1, LPAR1, SLC4A2, ADAM17, STX1A, ASIC1, LRP2, CALCRL, CHRM4, PLXNB3, BMPR1A, OR11A1, SCNN1A, OR4D6, GRIK1, CLEC4M, CHRNA5, CADM1, PDCD1, ITGA2, ITGA3, SLC26A4, ATP11B, MRGPRX1, GJA1, NCR3, NCR3LG1, CXCR5, DDR2, CACNA1B, AGTR2, IFNGR1, MEP1B, ACE, NRG2, CALCR, CACNA1D, GRIA1, CCR2, TGFBR1, SCARB1, IFNAR1, NECTIN2, KCND2, TNFSF12, KCNV1, KIR2DS2, KLRC2, KCNA1, ATP2B2, CD8A, KIR2DS1, PCDHB7, HLA-C, ALK, CD22, NRXN1, EPHB4, SLC4A7, HTR4, ATP6V0A2, PTCH1, KCNJ11, ACSL6, BTLA, F11R, TLR4, RHBG, PTH1R, ITGB6, KCNQ1, HLA-DRB1, SLC6A8, SLC34A3, SLC1A2, MRGPRX4, EGF, ITGAM, CASR, KCNJ6, PTPRB, SGCG, ABCC9, CSF1R, MAL2, NRXN3, ADGRB1, OR6B3, GABBR1, GRIK3, KCNG3, ITGB2, KCND3, RHO, BDKRB2, VCAM1, CDH5, SLC1A1, KCNS2, SSTR2, TRPC6, SLC9A3, SYT1, TLR3, DRD2, PLXNC1, TPBG, GLRA1, SCN5A, AGER, TRPV1, CADM3, PTPRR, SCTR, MRGPRX3, HCN2, CCR4, ACVR1, GABRG1, EPHB6, GJB1, PCDHB15, KL, SLC6A3, ITGA8, HLA-DQA2, IFITM3, SDC4, IL6R, CD3D, KCNB1, FGFR4, RHAG, OR6B2, TNFRSF18, TRPM1, PLSCR1, CD3E, CLDN1, MST1R, TRPC1, TNFSF14, P2RY8, SCN2A, CD38, TGFA, ABCC2, SLC4A8, SLC2A4, DPP4, OR10K2, DLL1, TMPRSS11E, LY6G6F, PKD1, OR5I1, FCGRT, FLT3LG, LRP8, ASGR1, CD300LD, TRPM6, TNFSF15, CCR1, AXL, OR6P1, PDGFRB, AMIGO1, GABRB2, GLP1R, GRM1, PLXNA4, OR1L6, ACVRL1, ZNRF3, KIR3DL1, JAG2, PSEN2, OR6B1, KITLG, FCGR2B, CDH4, CD6, KCNH1, DSG2, OLR1, HBEGF, PLXNA3, OPRL1, ADRB3, B4GALT1, NRG1, IL1RAP, ATP8B1, CDH1, TRPV5, CD2, SEMA4D, MIP, IL10RA, TNFRSF4, EDNRB, HCRTR2, VANGL2, TYRO3, DMPK, PTK7, TRPM2, PTPRU, NPY1R, LRP5, SLC34A2, KCNG1

Column: 41467_2019_10920_MOESM6_ESM.xlsx-CaMPNet_meta-z-Unnamed_1; 41467_2019_10920_MOESM6_ESM.xlsx-BRCA-Unnamed_1; 41467_2019_10920_MOESM6_ESM.xlsx-BLCA-Unnamed_1; 41467_2019_10920_MOESM6_ESM.xlsx-CHOL-Unnamed_1; 41467_2019_10920_MOESM6_ESM.xlsx-COAD-Unnamed_1; and 11 more
Caption: clustering using the average agglomeration method with correlations as the distance metric (Supplementary Data **3**)  Supplementary Data 3
Genes (1772): GRM7, ITGA8, ORAI1, TNFRSF10B, ITGB6, TACR2, CD209, CATSPER2, CNNM2, ZNRF3, ACKR3, CD84, MARCO, GPR22, PVR, SLC26A5, SYNE2, PDCD1LG2, NOTCH3, PCDHB12, EPHA8, OR7A5, KCNA5, FZD7, SLC1A2, GJB6, CSF2RA, GLRA2, TRPM2, VANGL2, CNTNAP3, CD93, SLC6A8, SLC11A2, SLC4A11, FCER2, NPY2R, NTSR1, LAX1, LDLRAD4, SLC30A1, PCDHGA12, CHRNB2, IL1RAPL1, ASPH, PCDHA8, ADRA2A, PLPP3, NTRK2, BTLA, KCNQ4, PMP22, KCNJ6, SLC4A7, GPR179, OR8H2, OR5J2, CLDN1, CSMD3, SLC4A2, GPR3, JAM2, CD86, CHRNA4, ERBB3, ADCYAP1R1, MAL, PTPRN, PODXL, HCN1, TMPRSS11E, F2RL1, CD4, ADORA2B, PTPRM, SLAMF1, KCNE2, MFAP3, GLRA3, STOML3, VIPR2, FXYD4, OR13C8, JPH2, GP1BB, IL12RB2, CD99, PLVAP, BTC, OPN1LW, TLR7, IGF2R, ICAM4, TNFRSF14, DSG2, GRIA1, OR2T12, SLC39A14, KCNH5, ADAM8, NECTIN1, RTN4, SEMA6B, SEMA4G, LRRTM4, SLC51A, FZD10, HRH2, KCNJ5, CA14, OR8A1, CD247, GLP2R, HRH1, IGSF6, TCIRG1, CDH12, KCNS2, CLDN19, CLEC7A, OR5W2, GALR2, CD300LB, ABCC3, SGMS1, AJAP1, SLC20A1, LAMP1, MICA, CDH2, ALK, CATSPER1, MEP1A, SLC2A10, CHRND, KCNG1, TENM2, SLC8A3, KTN1, GABBR2, PCDHGA10, SEMA4A, ITGA4, GPR20, MRGPRX3, TNFSF4, OR6P1, CD40, SMPD3, NECTIN2, OPALIN, ITPR2, FCRL3, ATP1A2, CCR2, PRR7, GPR161, TRPC7, RXFP2, SLC12A1, RAMP1, FGFR2, IFNGR2, SYT2, LRP12, FADS2, ADAM9, SLCO4A1, KLRC2, TRPV1, CR1, PNPLA2, GJB1, PTGER1, PCDH7, TNFSF9, HLA-C, VAMP5, ADGRA2, SCARA5, ATP10A, OR2V2, SLC33A1, HPN, SCTR, IL18R1, CD70, LAT2, EPHA7, SGMS2, TIE1, OR5A1, DIO3, TSPAN7, ERBB4, TGFBR3, HTR2C, OR2AG2, ANTXR1, PCDH15, MUC16, PILRB, FCER1G, PLXNA1, KCNG4, GRIA4, DLK1, SSPN, CXCR4, DLL4, ITGA11, SLC9A3, SYT8, TNFRSF1B, ADGRB2, SEMA6A, CD1A, OR2AG1, SLC2A8, LRFN3, PTPRB, GABRD, HTR4, CXCR2, ALCAM, ANPEP, NCAM1, SLC3A1, SELPLG, IL2RG, GDPD2, ITGB1, KIR2DL2, NCAM2, JAG1, CTLA4, IL36R, TNFSF15, KLRD1, PCDHGA11, ENG, HAS2, MS4A1, FUT1, AQP4, FAM168B, KCNH3, HLA-DQB1, TMEM25, CR2, IL2RA, NCR2, PCDHGC3, OR6A2, IL5RA, TMPRSS11A, OR8G1, GRM4, NPTN, PCDHB3, PCDHA10, STAB1, SLC38A5, MGAM, SSTR4, NCR1, MCHR1, ADCY7, PCDHA3, F3, GRM5, CDH8, BSG, SLC6A2, CKAP4, MUC1, SLC22A11, CYSLTR1, TSPAN15, PCDH19, OR2AE1, TLR5, OR2T5, SLC7A2, OR2L2, SIGLEC14, PCDHA2, KCNJ11, JPH1, ATP6AP2, ACSL1, KCNK1, SLC2A12, PTGDR, STX1B, RRH, GGT7, CLCNKA, OR1K1, JAG2, ECEL1, CACNA1I, ADRA1D, BCAP31, CDH17, DRD5, DSG3, OR8D2, SLC2A11, GPR78, ATP1A3, CD164, FLT4, TMEM102, PCDH17, OR4K15, CLDN6, LRRC4, SLMAP, OR13C5, SLC10A2, SLC30A5, ADRA2C, SDC2, IGDCC4, LRP5, TAP2, NLGN3, CDON, RHOT1, CACNA1B, PCDH11Y, OR10J1, CRIM1, MARVELD1, GPRC5C, SMO, ROM1, ATP7A, PCDHAC2, ATP2A2, KIR2DS2, IFITM2, CD83, FLT1, OR5AP2, ADGRV1, KCNJ16, CLDN5, OR8B8, CLCN5, NLGN2, KCNC3, FXYD6, STAB2, OR2T10, STIM1, GABRA4, SLC4A5, CLDN10, CHL1, SCN7A, LRP2, TNFSF11, PCDHB14, EPHB3, SLC34A1, ADORA3, EPOR, LRRC32, CLDN4, CLCNKB, SLC1A1, HTR2A, BFAR, TACR3, LAMP2, C5AR2, KIAA0319, FGFR1, FPR3, TRHDE, CCR4, MMP15, CDH18, PTPRR, CCR5, POPDC1, ATP1B2, TEK, HLA-DRA, TLR1, SLC16A7, ATP6V0A1, IL10RA, ERVW-1, PLXND1, SLC16A6, OPN4, OR4D6, ADRA2B, AQP5, BEST4, LYVE1, OR2A1, ITGB5, SLC12A2, OR2T8, ABCC11, IGFLR1, SLC7A1, HTR1A, RXFP1, SLC6A12, SLC6A3, GCGR, INSRR, GPR26, ANO7, ADCY3, OR4S2, HLA-DRB3, SLC7A9, PRRG2, IL10RB, KCNE5, KCND1, SLC22A1, SECTM1, ADORA2A, RHBG, OR14I1, KIRREL3, TNFSF18, CD82, TM4SF1, DSG4, CELSR1, TNFRSF11A, TRPC5, OR2M4, ASIC3, OR8B12, OR2L13, GPR61, PCDHB10, PANX2, CNTNAP2, TBXA2R, ADRA1A, ITGA2, MC5R, BMPR1A, AGER, SLC26A11, FOLH1, CD163, OR1D5, APH1A, SCNN1A, OR2L5, SORL1, PLGRKT, OR2A5, PTGER4, CXCR5, ITGAM, GRIN3A, SLC7A3, KIR2DL4, OR8B2, CNR1, SLC4A3, ANO5, IL6R, C3AR1, PANX3, FLRT3, FFAR4, GRIN3B, OR1D2, KIR2DS5, HCST, PTK7, SLC2A3, KCNJ2, GRIN2D, DRD1, FCRL4, ICAM1, GRID2, CRB1, ITGB4, AGPAT3, ATP1A4, KCNJ14, ESYT2, NOTCH2, CDH9, AVPR2, IYD, LDLR, PCDHB4, CD1D, CNIH2, ACVRL1, SLC16A3, ATP10D, PCDHA4, SLAMF7, CLDN18, P2RY2, TMPRSS11D, TNFRSF9, PCDHB2, MPZL1, LGR6, SCN4B, P2RX5, PDGFRA, STRA6, SLC23A2, ITGAV, SLC11A1, PTPRK, TLR2, DSC2, MAS1, CLDN7, MADCAM1, SLC1A3, CHRNB4, OR8D1, PILRA, HLA-DRB1, GRM8, GRIA2, CACNG4, OR7G3, TSPAN31, CDH19, CLDN14, SLC22A5, SLC8A1, GABRA5, HAS3, KCNMB1, P2RX6, SSTR2, CHRNA1, LRP8, DCC, EDA2R, CDH6, CDHR2, KIR2DS3, SELL, OR2A2, NFASC, KIR2DL1, LRRC4B, CAV1, SCN5A, CHRNB1, PCDHA7, SLC12A6, CCR9, MMP14, HCRTR2, GPNMB, OR2D3, OR5D14, FLT3LG, CSF1, OR2T27, KCNB1, SLC16A1, PCDHGA7, PCDHGB2, CD274, SLC26A8, CSPG4, OR1E1, PCDHA6, KCNH2, OR2T1, NGFR, ACVR1, SLCO1C1, IL17RB, SLC38A1, ANO9, CATSPER4, FCAR, CD44, CLDN11, PCDHA1, DRD4, TNFRSF13B, CLCN3, BMPR1B, LGR5, KCNV1, NRXN3, CNTNAP1, PTPRZ1, OR5I1, OR2M3, KCNK2, SYT1, UNC5A, GJD4, PCDHB11, OR3A1, CD74, OSMR, JTB, TM4SF20, VIPR1, CD80, CD1B, CLEC4M, PCDHA5, AQP1, SGCG, LSR, SIGMAR1, MPZL2, IGSF11, CCR3, CACNA1E, SPN, SLC9A1, PCDHA13, MEP1B, OR5AS1, CD28, EMCN, FCGR2C, EPHA1, CRB2, CALCRL, TRPV4, ABCC6, CD8A, AQP2, KCNJ9, CD68, EPHB6, SLC2A5, EBAG9, GABRA1, CD244, ITGA3, CSF1R, OR2S2, ABCC8, KCNK5, OR2L8, NTRK1, CLDN20, XPR1, NPC1L1, PSENEN, IL27RA, JPH3, STS, KIRREL1, CDH1, KCNS1, ADGRF4, HSD17B7, SYT6, SLC3A2, VAMP1, SLC26A2, ABCA4, LPAR4, ACE2, FCGR3A, SELE, FXYD3, LPAR3, MERTK, CHRM2, SLC6A6, STX1A, ITGA7, KCNS3, STING1, PCDHB13, FFAR2, ANO10, KIR2DS1, CADM3, TMEM204, ATRN, ROR1, ICOS, PLXDC1, SLC6A1, FLRT1, CDHR1, PTPRJ, CHRNE, HTR2B, ABCG5, TMEM97, CHRNA7, ITGA9, TNFRSF1A, ABCC2, NOX1, SLC2A7, ICAM2, CELSR3, SLC22A6, KCNJ10, ATP11A, OR2AJ1, MCAM, ESYT3, CHRM5, TNF, NPY5R, SLC32A1, LEPR, CHRM4, FAT1, CNNM4, BDKRB2, SLC16A5, GRIN2C, JAM3, IL33R, KCNK9, SLC34A3, OR5T1, LRP6, ICOSLG, VAMP8, FAS, PLXNB1, GLP1R, GJB3, OR2V1, CD101, SLC26A4, HLA-DPA1, CD5, IL17RC, ACVR1C, IL3RA, SLC12A9, SLC34A2, EPHA4, P2RY1, GPR12, PLB1, GP5, GRM3, KCND2, CHRM1, SMAGP, EPHA10, ATP2B1, SLC5A3, SLC44A2, OR2T3, ABCB1, DMPK, KIR3DL1, S1PR4, STX2, OR8H1, L1CAM, SLC17A5, OR2W1, TLR4, CLEC1A, SLC4A4, GRIK3, GPR39, AMHR2, SLC52A3, CD200R1, ADGRG1, LGR4, PAM, CD22, EGF, TAS2R46, ACVR2B, SLC5A2, NOTCH4, EDAR, GPR158, CACNA1A, CALCR, OPRK1, NRP1, KCNB2, KCNF1, NTRK3, P2RY12, KISS1R, ASAH2, FGFR4, NPHS1, FLRT2, TSHR, UPK3A, FZD4, FLVCR1, TMIGD2, KCNG3, S1PR5, PCDH1, CD69, OR2K2, IL17RA, IL9R, VAMP2, NECTIN3, ATP2B4, GLRA1, GJA5, PCDHGA3, MLNR, CD40LG, ANTXR2, TPBG, HCN4, TLR3, MEGF11, IFITM3, GYPC, FZD2, P2RY11, CD3D, OR1N1, ITGAL, GABRR3, SCN4A, ATP1B1, ENPEP, ADRB1, GJA10, SLC12A7, SCN3A, CLDN2, OR1M1, IL23R, LY6G6F, GRIA3, NCR3LG1, ADGRE2, PAG1, ENTPD6, TM9SF2, SLC5A9, ADGRL2, OR5AC2, CMKLR1, GFRAL, STX4, ABCG2, DUOXA1, GABRB1, IL7R, HFE, OTOF, CD3G, NEO1, CLCA2, FCER1A, MYOF, ADGRG2, ITGAX, ITGA2B, GPR32, CD300LF, PRLHR, AVPR1A, ATP7B, SLC8B1, KLRC1, LINGO1, ABCG1, DCBLD2, GJB5, SGCD, MARVELD2, VAMP3, KITLG, BTN2A1, NMBR, UPK1B, PAQR7, SLC71A1, SLC19A3, CADM2, TGFBR1, CHRNA9, ATP11B, HLA-DRB4, GALR1, PLSCR4, CDH11, IL4R, GP9, CD58, C5AR1, NLGN4Y, CDH20, GJB2, NCR3, ERBB2, P2RY6, LILRB3, GRIN2A, AXL, SLC46A1, SLC16A4, GOLM1, PCDH10, CXCR3, MC1R, LTB4R, PCDHB7, ATP2B2, KIR3DL2, OR1N2, TRPC6, SYT13, CD72, SCNN1D, LRFN2, MC4R, PKD2L1, OR13C3, ST14, GRIK5, NRG1, SLC12A5, SYPL1, GPR143, CD300C, ACE, ANO3, SDC4, HTR3C, FZD8, CD180, SLC4A8, CD46, DSG1, PTPRD, TRPM7, SLC5A10, ADAM23, SLC2A4, P2RX7, BAMBI, RXFP3, GPR37L1, OR2T33, CATSPER3, TYROBP, CELSR2, EPHA3, SLC26A6, CDH5, PCDHA12, ROBO2, LTK, CD27, KEL, B4GALT1, PTPRO, LRRC26, PKDREJ, SLC29A1, ECSCR, KCNMA1, GJA1, SIGLEC10, SLC6A15, HTR1B, IL11RA, ITGB7, PKD2, KLB, MR1, LILRB1, SEMA6D, SLC16A10, TNFRSF13C, SLC6A4, CADM1, CD3E, SCARB2, DDR1, KCNV2, KCNK18, DRD2, ITM2B, TMC1, TAAR2, TNFSF10, GPR50, ITGAD, MPZ, LPAR2, OR4K3, SLC39A6, CXADR, AVPR1B, OR10G2, OR7C1, IL2RB, HLA-A, APLP2, ROBO1, CDH7, OR3A3, OR7D4, HBEGF, RAMP3, HLA-DOA, OR2T35, AMIGO1, SSTR1, LDLRAD3, S1PR1, ADCY6, GABRB2, ST6GALNAC6, GALR3, MTDH, GJC1, CEACAM1, TUSC3, PIGR, TRPV2, BST2, TRPM6, ADCY8, EPCAM, NLGN4X, CHRNA5, YIPF3, PTGDR2, CLSTN1, FPR2, CLDN17, FSHR, APLP1, OR3A2, FPR1, ICAM3, OR2T7, NMUR1, NRCAM, PROKR2, MS4A2, HLA-DOB, HLA-DQA2, KCNJ15, GJA8, ABCC1, CACNA1D, NPR2, SIT1, SLAMF6, GAL3ST1, THSD7A, ADAM29, LIFR, CD7, DPP4, RHBDF2, STX6, BDKRB1, ACVR2A, ECE1, CFTR, TACSTD2, BEST1, TSPAN12, CHRNB3, SYT11, CATSPERG, PTPRG, MST1R, CD2, PLXNB2, CLMP, JAML, SEMA4F, CD63, SDC1, TRPC3, ENPP1, OR5AR1, SEMA4C, RXYLT1, ATP11C, OR5C1, GPR176, KCNH8, CSMD2, NRP2, CCKAR, ACKR1, DLL1, HLA-B, RNF43, SLC31A1, KIR2DL3, AGTR2, MAGT1, KCNC4, BTN1A1, OR9I1, CD8B, CNST, ACSL6, TLR9, TTYH2, IFNAR1, ERVFRD-1, DCHS1, PLXNA4, CD79A, SEMA5A, STEAP3, GRIN2B, NPC1, LPAR6, SLC9A2, CCR7, FCGR2B, CXCL16, HLA-DQA1, CLCN2, OR10G3, ATP4A, TNFSF12, KCNJ8, TACR1, GABBR1, ADIPOR1, GABRB3, SLC2A1, PRRT2, CD47, DSCAM, RET, SCN2A, SLC38A2, ADCY4, PCDHB6, CYBB, CD37, TIGIT, GABRA2, LRFN1, RELT, FAT4, ATP8A1, NRXN1, OPRM1, UTS2R, OR2L3, SEZ6L2, GRM2, CD9, CCR6, TRPV5, SEMA4D, GJA9, TSPAN9, SLC1A4, SERINC3, CACNA1H, KCND3, TLR10, OR6B1, USH2A, NKAIN1, OR8B3, HRH3, STX3, SLC24A1, SLC41A2, SLC5A7, TMBIM6, GPR21, CASR, EPHB2, CACNA1S, PTPRT, OR2M7, ATP6V0A4, LNPEP, GHR, TRABD2A, SDC3, PTPRU, GPR63, CD300LD, MICB, P2RX4, PTPRH, GPR135, EVC2, SERINC1, OXTR, GABRA3, BACE1, HCN3, CD33, VMP1, EFNB1, SPPL2A, CLDN16, FZD1, ANO2, MAL2, SORT1, PTPRS, OR9G4, IGSF8, P2RY4, LHCGR, KCNJ4, TNFSF13B, SLC4A9, BCAM, OCLN, ADAM10, FZD5, KCNA3, KCNH7, SIRPB1, PCDHB5, AOC3, HAS1, RAMP2, MRGPRX2, TMEM8B, KIR2DS4, ABCB4, TMED10, KCNMB2, PODXL2, TENM1, CX3CR1, PTH2R, PEAR1, KCNE1, COMT, SELP, OR8D4, SLC27A5, SLC44A4, SLC16A8, PTPRA, LRIG2, IFNGR1, FGFRL1, KDR, LPAR1, TYRO3, MFAP3L, FCGR2A, ITGB2, SIRPA, TRPC1, SLC12A4, COL25A1, GLRB, SLC22A2, PTPRE, MMD, CCKBR, RHOT2, ADCY5, CX3CL1, EPHB4, CD276, ENPP3, GABRG2, DSC3, ADRA1B, STIM2, SLC5A12, SLC22A4, VAMP7, PCDHB8, HEPH, CLDN8, CD36, BTN3A1, MC3R, HM13, GPR37, SLC7A6, SLC23A1, MIP, FASLG, LILRB4, PCDH9, ACVR1B, CD79B, HTR6, SGCZ, FXYD1, KCNC2, RHAG, LILRB2, EFNB2, TNFRSF21, OR10R2, SLC6A5, KCNG2, FCGRT, TAS1R1, CORIN, PLXNA2, SLC6A9, HLA-E, LHFPL5, MC2R, UNC5C, OR8U3, ANO1, TNFRSF25, HTR1F, FZD3, RYR1, MLANA, PCDHGA4, IFITM1, KCNJ1, PHEX, ADRB3, MTNR1B, NIPA2, GPR119, MTNR1A, SLC5A5, NOTCH1, ANKH, F2R, EPHA5, ADGRG5, CRHR1, OR5L1, TNFSF8, DCSTAMP, THBD, TNFRSF8, CCR1, MUSK, PTGFR, CACNA2D2, ITGAE, OR2T6, VCAM1, GPR52, PLXNC1, SEZ6, NRG2, BTN3A3, SLC1A7, SCNN1G, GJD2, P2RY8, OR2T2, TMEM59, ITGA6, CDCP1, ADGRL3, VLDLR, CRHR2, KCNH6, SLC2A2, PTGIR, MUC12, SLC12A3, PECAM1, MRC1, F11R, OR4E1, EREG, SLCO2A1, STOM, HLA-F, BMPR2, ZDHHC5, CLDN3, KCNQ2, SLC19A1, CD19, SLC9A4, CDH24, STBD1, KCNA1, SCAMP5, TFRC, S1PR3, PMEPA1, GABRR1, KLRK1, HLA-DRB5, CXCR1, ADGRB1, SLC27A1, ATP4B, IL1R1, SLC6A17, OR8H3, DAG1, TRPV6, KCNJ12, SLCO2B1, RELL1, CCR10, TLR6, ITGB3, RHCG, OR2T29, GRIK4, TAP1, ABCC9, STX8, PCDHB15, SLC18A2, OR6B2, FZD6, SSTR3, EFNB3, SLC5A11, GYPA, PDGFRB, IGF1R, ANO6, TFR2, KCNA2, SIGLEC7, OR6B3, NETO1, PCDH12, AMIGO2, FGFR3, MME, FRAS1, TAAR8, SLC5A8, DDR2, ASGR1, RHO, CHRM3, OR4C12, CD6, NMUR2, EPHA2, OR5L2, PCDHGA6, CNGA1, DSCAML1, SLC39A1, HLA-DMA, NPBWR1, CDH15, OPRL1, APCDD1, FZD9, PLSCR1, OR5D16, ABCG4, GPRC5B, CD81, SCN1A, CSF3R, LCT, LAT, CA12, CD226, CLDN12, GPR142, ATP12A, FLT3, GGT1, KLRB1, TGOLN2, OR5D13, IL13RA1, CD320, HTR1D, IL12RB1, MMP16, CAV2, DRD3, SLC4A10, NCSTN, GUCY2D, OR2T11, ADGRB3, LRRTM1, OR2T34, SLCO4C1, IL1R2, KCNC1, OLR1, SLC24A2, GJA4, PTPRN2, GJA3, TRPM4, FCAMR, SLC39A3, SSTR5, NPY1R, KCNJ18, ROS1, TMEM123, CDH10, TNFSF14, ITGA5, OR6Q1, GPR15, INSR, OR2T4, TRPM5, ADRB2, SGCB, OR5P3, PSEN2, P2RX1, SLC39A4, RYK, GIPR, OR5T3, OR2M2, PKD1, ADGRF5, CACNA1G, KIR3DS1, ITGB8, SCN8A, NALCN, PCDHA11, MRGPRX4, GJB4, GRIK2, ADGRA3, MEGF10, ATP1A1, FREM2, PTAFR, HCRTR1, CHRNA3, BTN3A2, PDCD1, GABRG1, GABRG3, CDH16, MAG, GPR153, TNFRSF17, F2RL2, ITGA10, TAS1R3, KCNA4, AQP3, SPPL2B, KIT, TRDN, GRIK1, SLC71A2, CLN3, ADAM12, GRM1, AGTR1, OPRD1, OR2M5, CDH22, CA9, KIR3DL3, SLC1A5, CACNA1F, MRGPRX1, HTR7, BOC, CD200, CD38, VAPA, LRP1, KCNJ3, SLC44A1, GRID1, PSEN1, PTGER2, PROM1, TAAR6, SCNN1B, KCNQ1, LRP4, TNFRSF12A, EPHB1, FAT3, OR13C4, TNFRSF18, KCNK3, NRG4, CD151, PRLR, ITPR3, FCGR1A, ADAM17, ZP2, CACNA1C, SLC20A2, KL, PLPP1, EDNRB, GJD3, EDA, OR1D4, EGFR, VSTM4, OR2H1, SLC2A6, TRPA1, KCNH1, OR2A12, ZP3, DNER, OR6T1, PLSCR3, GJC2, PCDHA9, CDH4, CCR8, DSC1, SLC6A14, SLC6A13, TRPC4, GUCY2F, SLC4A1, CLDN15, OPN1SW, FCRL2, SLC5A1, OR5T2, PCDH11X, LTB4R2, ATRAID, GPR45, HEG1, ABCG8, ZFYVE27, PCDHB9, MPL, TSPAN13, KLRG1, TRHR, TMED1, LAIR1, CRTAM, CD53, PLXNB3, NPR1, GRM6, OR7G1, ADGRL1, SLC7A11, CDH3, TRPM1, TGFBR2, RYR2, NECTIN4, TRAT1, ATP6V0A2, BSND, ALG10B, CAV3, MET, GP6, ERLIN2, SLC16A9, ASIC1, CYSLTR2, TTYH3, SLC17A7, NLGN1, EDNRA, ASIC2, COL17A1, OR1A1, M6PR, ADCY2, APP, ERMAP, GPRC5A, FAP, HLA-DPB1, HLA-DMB, MSR1, ATP8B2, PCDHB16, IL6ST, SLC38A4, CNGA3, SGCA, OR2AK2, PANX1, SCN1B, OR2Z1, GNRHR, IFNAR2, PRRG1, ITGA1, ATP1B3, PROCR, OR8U1, CHRNG, AGTRAP, RAET1G, SCARB1, ATP2B3, PLXNA3, HCN2, PCDHGC5, ADORA1, ADAM11, OR6Y1, TNFRSF4, PTH1R, CDH23, PTPRC, TSPAN4, ADAM2, OR13C2, ATP8B1, ANO4, KCNK10, SLC19A2, PRRT1, IRAG2, SLC6A20, PTPRF, ABCB11, CD34, ROR2, TGFA, IGSF5, RABAC1, SIGLEC9, KCNA6, ICAM5, NPHS2, OR5D18, GRIN1, DYSF, TTYH1, CSF2RB, PTCH1, IL1RAP
